Paper: PMC3116110
Gene lists read by software from the paper's tables and supplementary files (Rummagene). Names were converted to human gene symbols, whatever the organism studied; row order is not kept.

Column: v1.xml-TABLE_1-Gene_Name
Genes (8): CD14 TLR4 CD68 CXCL8 TLR2 IL6 IL17A CCL2
